Paper: PMC11236158
Source: Rummagene, which extracts columns of genes from supplementary tables. Genes are given as human symbols even where the study used another organism, and not in the table's order.

Column: pcbi.1012195.s004.tsv--Plate_Location
Genes (20): C6 HMX1 WHR1 TWF1 F10 H1-0 ACKR2 F8 RLN2 C7 C2 F9 F3 BAG6 SEMA4D F5 GPANK1 NDUFA2 CD80 CENPX
